Paper: PMC12750137
Gene lists read by software from the paper's tables and supplementary files (Rummagene). Names were converted to human gene symbols, whatever the organism studied; row order is not kept.

Column: ART-77-1713-s002.pdf-5-Gene
Genes (19): ACTB AREG B2M CASP3 CASP8 CASP9 CDKN1A COL17A1 GAPDH HBEGF HLA-A HLA-B HLA-C HLA-E HPRT1 IFNA10 IRF5 IRF7 TBP
